Paper: PMC10654074
Source: Rummagene, which extracts columns of genes from supplementary tables. Genes are given as human symbols even where the study used another organism, and not in the table's order.

Column: msystems.00379-23.nxml--Abbreviation
Caption: significant correlations were observed with microcystin concentration and any single parameter measured at UKL (**Fig. S1**)  msystems.00379-23-s0002.docxTables S1, S2, and S4; Figures S1-S6  Click here for additional data file
Genes (5): POMC, PON1, C1orf210, C4B, TOX
